Paper: PMC8968121
Gene lists read by software from the paper's tables and supplementary files (Rummagene). Names were converted to human gene symbols, whatever the organism studied; row order is not kept.

Column: DataSheet_1.docx-1-Genes
Caption: 7 (32) identified several miR-138 targeted pathways, including focal adhesion and TGF-β1 pathways ( **Supplementary Table S4**)  Table showing in silico interrogation of miR-138 targets using miRTarBase database indicating focal adhesion as one of the significantly affected pathways. All 102 miR-138 target genes were fed into DAVID KEGG pathway enrichment analysis (Threshold: Count 2, EASE 0.1, Benjamini test)  Click here for additional data file
Genes (10): ITGA11 PTK2 GAPDH TGFB1 TGFBR2 AKT1 EGFR FAP RPL13A ROCK2
